Paper: PMC6275282
Gene lists read by software from the paper's tables and supplementary files (Rummagene). Names were converted to human gene symbols, whatever the organism studied; row order is not kept.

Column: MOL2-12-2085-s010.xls-TCGA_NRC_HR_LR_1nbh_PLOTTING_16-Unnamed_1
Caption: four signature genes were extracted, including the information on the correlation of genes (Tables **S7**)  Table S7. Correlation of the first neighborhood genes of the reconstructed gene association network  Click here for additional data file
Genes (77): ACSF3, ADAT1, AKR1B15, ALAS2, ANKRD37, ATMIN, C11orf71, C2orf72, CAGE1, CHMP1A, CLXN, COG4, COG8, COQ9, COX4I1, CPA1, CTU2, DDX19A, DHODH, DHX38, DMAC1, DNAH10, DYNC2H1, EMC8, EXOSC6, GABRB3, GLG1, GRIA3, HAS3, HHIPL2, HSDL1, IST1, KARS1, KLHL36, LNPK, MC1R, MEAK7, MEIKIN, MGST1, MTHFSD, MTMR2, MVD, MYO3B, NXF2, OSMR, PADI4, PDF, PHLPP2, PPP1R3G, PROM1, PSMD7, PTCHD1, RAD51AP2, RGS1, RPL13, SLC6A13, SPATA2L, SPATA33, SPG7, SRPK2, SYAP1, TCF25, TMEM170A, TP53TG3C, TP53TG3D, TPPP3, TRAPPC2L, TUBA4B, USP10, VPS4A, VPS9D1, WDR59, WWP2, ZC3H18, ZFP1, ZNF33B, ZNRF1
